Paper: PMC10328360
Source: Rummagene, which extracts columns of genes from supplementary tables. Genes are given as human symbols even where the study used another organism, and not in the table's order.

Column: ppat.1011478.s010.xlsx-Figure_9D-Organ_Key
Caption: Excel Sheets for Graphs.Excel spreadsheet containing in individual tabs, the raw numerical data used to generate the graphs in the following figure panels: Figs 1B, 1C, 1D, 1E, 1F, 1G, 1H, 2B, 2D, 2F, 3A, 3B, 3E, 4B, 4C,4D, 4E, 5A, 5B, 5C, 5D, 5E, 6A, 6B, 6C, 7B, 7D, 8A, 8B, 8C, 9A, 9B, 9C, 9D, 9E, 9F, 9G, 9H and 9I; S2, S3, S4 and S5 Figs.(XLSX)  Click here for additional data file
Genes (22): KRT34, KRT4, KRT9, KRT20, KRT16, KRT19, KRT25, KRT3, KRT5, KRT7, KRT18, KRT17, KRT32, KRT1, KRT27, KRT15, KRT23, KRT26, KRT14, KRT10, KRT24, KRT31

Column: ppat.1011478.s010.xlsx-Figure_9G-Organ_Key
Genes (27): KRT36, KRT19, KRT18, KRT7, KRT32, KRT38, KRT16, KRT39, KRT4, KRT1, KRT17, KRT14, KRT5, KRT34, KRT23, KRT27, KRT40, KRT10, KRT3, KRT37, KRT26, KRT20, KRT15, KRT31, KRT24, KRT25, KRT9
